Paper: PMC11618686 (part 10 of 12)
Source: Rummagene, which extracts columns of genes from supplementary tables. Genes are given as human symbols even where the study used another organism, and not in the table's order.

Column: 42003_2024_7289_MOESM4_ESM.xlsx-Fig_8c_2_xls-names
Genes (520): ABRACL ACP5 ACTG1 ADD1 AFF1 AFF3 AGPAT5 AHNAK AIM2 ALOX5AP AMBRA1 ANAPC16 ANKRD44 ANXA2 ANXA4 ANXA5 AP2S1 AP3B1 APLP2 APPL1 AQP3 ARF4 ARHGAP25 ARHGAP9 ARID1B ARID3A ARL6IP5 ARMH1 ARPC5L ATF7IP ATOX1 ATP1A1 ATP2B1 ATP5F1A ATP5F1B ATP5MC3 ATP5MK ATP6V0E1 ATXN7L3B B2M BACH2 BAIAP2L1 BCL11A BCL2A1 BCL7A BEND5 BHLHE41 BIRC3 BLK BLOC1S2 BPTF BTG1 BTK BTLA BTN2A2 C11orf58 C12orf57 C1orf162 CALHM6 CALM1 CALM2 CAMK2D CANX CAPG CAPN2 CAPNS1 CASP8 CCDC167 CCDC32 CCDC50 CCNG2 CCR7 CD1C CD200 CD22 CD27 CD37 CD38 CD55 CD58 CD69 CD72 CD74 CD79A CD79B CD82 CD83 CD86 CD99 CDC42EP3 CDC42SE1 CDCA7L CEP350 CFLAR CHCHD3 CHD3 CHI3L2 CHML CIB1 CIITA CIRBP CLEC2B CLEC2D CLIC1 CLK1 CLMB CNN2 COL19A1 COPE CORO1B COTL1 COX14 COX17 COX5A COX6C COX7A2 COX7B COXFA4 CPNE5 CRIP2 CSGALNACT1 CTSC CTSH CUTA CXCR3 CXCR4 CXCR5 CYB561A3 CYB5A CYBB CYCS DAAM1 DAD1 DBI DCPS DDOST DEF8 DEGS1 DERL3 DGKD DICER1 DOCK10 DUSP1 DUSP2 DYNLL1 DYNLRB1 EAF2 EEF1D EGR1 ELL2 EMP3 ERGIC3 ERLEC1 ETS1 EVL FAM174C FAS FBXL5 FCER2 FCMR FCRL1 FCRL3 FKBP11 FKBP2 FLNA FOS FOXP1 FTH1 G0S2 GABARAPL2 GADD45B GAPDH GAPT GBP4 GLIPR1 GLRX GNB4 GOLGA8A GOLGB1 GPBP1 GPR183 GRN GSTK1 GYPC H1-10 H1-3 H1-4 H3-3B HCK HCST HIF1A HIGD2A HIPK2 HLA-A HLA-C HLA-DMA HLA-DMB HLA-DOA HLA-DOB HLA-DRB1 HM13 HMCES HMGN2 HMGN3 HNRNPA1L3 HSH2D HSP90B1 HSPA5 HSPA8 HVCN1 HYCC1 ICAM2 IDH3B IER2 IFNAR1 IFNGR1 IL4R IRF8 ISCU ITGB1 ITGB7 ITM2B ITM2C ITPR1 JAZF1 JCHAIN JPT1 JUN JUND KDELR2 KLF10 KLF2 KMO LAIR1 LAPTM5 LAT2 LAX1 LBH LDHB LGALS1 LGALS9 LIMD2 LMAN1 LMO4 LSP1 LTA4H LY96 LYL1 LYPLAL1 LYST MACF1 MAN1A1 MARCKS MBNL1 MDM4 MEF2C MIF MRPL40 MT-ND2 MT2A MTDH MYCBP2 MYDGF MZB1 NBEAL1 NCF1 NCOA7 NDUFA1 NDUFA11 NDUFA2 NDUFB2 NDUFB3 NDUFB7 NDUFS5 NIBAN3 NICOL1 NLRC5 NOP53 NSD3 NSMCE1 NSUN5 NT5C3A NUCB2 NUCKS1 NUP88 OAS1 OGFRL1 OOEP OPN3 OPTN OSBPL10 OSBPL8 OST4 OSTC P2RY8 P4HB PACS1 PAPOLA PARP14 PARVG PAX5 PCBP1 PCDH9 PCMTD1 PDCD5 PDE4B PDE7A PDIA4 PDIA6 PEA15 PEBP1 PHACTR1 PHF3 PIK3CA PIKFYVE PIM2 PKIG PKM PLAAT4 PLEK PLEKHA2 PLEKHF2 PLEKHG1 PLP2 PLPP5 PNRC1 POLR2L POU2AF1 PPA1 PPIB PPM1K PRCP PRDM1 PRDX1 PRDX4 PRP4K PRPF38B PRRC2C PSMA5 PSMB9 PTEN PTGES3 PTPN1 PTPRC PYCARD PYHIN1 QRSL1 RAB30 RAB31 RACK1 RAD17 RALGPS2 RASA2 RB1 RBL2 RBM26 RBM3 RBM38 RBM6 RCSD1 REL RESF1 RHOH RILPL2 RIOK3 RNASE6 RNF44 ROMO1 RP9 RPL13 RPL15 RPL18 RPL18A RPL23 RPL5 RPL8 RPN1 RPN2 RPS19 RPS27L RPS5 RPS9 RUBCNL S100A10 S100A11 S100A4 S100A6 SAMSN1 SARAF SAV1 SCIMP SDF2L1 SEC11C SEC13 SEC61B SEC61G SEC62 SEL1L3 SELENOH SELENOS SELENOW SELL SET SETD2 SF3B1 SH3BP2 SH3BP5 SHISA5 SIPA1 SIPA1L1 SKIL SLAMF1 SLAMF7 SLC38A1 SLC38A2 SLC44A2 SLC50A1 SMAP2 SMARCB1 SMIM14 SND1 SNX2 SNX22 SNX29 SORL1 SP100 SP140L SPATS2 SPCS1 SPCS2 SPCS3 SPTBN1 SRGN SRSF8 SSPN SSR3 SSR4 ST3GAL5 STAG2 STAMBPL1 STAP1 STIM2 STK17A STK17B STMN1 STRBP STX7 SUB1 SYNE2 TAGAP TAPT1 TBC1D1 TBC1D9 TCL1A TENT5C TEX9 TFEC TGFBR2 THRAP3 TLE5 TMBIM6 TMED9 TMEM123 TMEM131L TMEM258 TMF1 TMPO TMSB10 TNFRSF13B TNFRSF13C TNFRSF17 TOP2B TOR3A TPI1 TRAK2 TRIB2 TSC22D3 TSPAN13 TSTD1 TTN TUBA4A TUBB4B TUT4 TXN TXNDC11 TXNIP TXNRD1 U2SURP UBC UBE2J1 UBE2N UBTF UHRF2 UQCRB UQCRH UQCRQ USF3 UTRN VAV3 VIM VOPP1 VPREB3 VPS13C WARS1 WASHC4 XBP1 YBX3 YIF1B ZBTB32 ZBTB38 ZCCHC7 ZFAND6 ZFC3H1 ZFP36L1 ZFP36L2 ZNF107 ZNF22 ZNF318 ZNF652 ZRSR2

Column: 42003_2024_7289_MOESM4_ESM.xlsx-Fig_8c_3_xls-names
Genes (2333): AARS1 AATF ABCB9 ABCF1 ABI1 ABLIM1 ABTB1 ACAA1 ACAP1 ACAP2 ACBD3 ACIN1 ACP5 ACTB ACTG1 ACTR2 ACTR3 ADA ADA2 ADAM10 ADAM28 ADAR ADD1 ADD3 ADK ADM ADNP ADPGK ADSS2 AFF3 AFF4 AFTPH AGA AGPAT5 AGTPBP1 AHNAK AIDA AIM2 AIMP1 AIP AKAP11 AKAP13 AKAP17A AKAP8L AKAP9 AKNA AKR1A1 ALG14 ALG3 ALG5 ALOX5 ALOX5AP AMBRA1 ANAPC11 ANAPC16 ANAPC4 ANGEL2 ANKLE2 ANKRD10 ANKRD11 ANKRD12 ANKRD13A ANKRD28 ANKRD44 ANKRD49 ANKZF1 ANP32A ANP32B ANP32E ANXA11 ANXA2 ANXA2R ANXA4 ANXA5 ANXA6 AP1B1 AP1G2 AP1S2 AP2B1 AP3B1 APBB1IP APC APEX1 APH1A API5 APLP2 APOBEC3G APPL1 APRT AQP3 ARAP2 ARB2A ARF1 ARF4 ARF6 ARFGAP3 ARGLU1 ARHGAP15 ARHGAP17 ARHGAP25 ARHGAP27 ARHGAP30 ARHGAP4 ARHGAP45 ARHGAP5 ARHGAP9 ARHGDIB ARHGEF1 ARHGEF2 ARHGEF6 ARID1A ARID1B ARID3A ARID4A ARID4B ARID5B ARIH2 ARL14EP ARL2BP ARL4A ARL6IP5 ARL8A ARMC8 ARMCX3 ARPC1B ARPC2 ARPC3 ARPC4 ARPC5 ARPP19 ARRB2 ASAP1 ASH1L ASXL1 ATF4 ATF5 ATF6B ATF7IP ATG12 ATM ATOX1 ATP1B3 ATP2A3 ATP2B1 ATP5F1A ATP5F1B ATP5F1C ATP5MC1 ATP5MC2 ATP5MC3 ATP5ME ATP5MF ATP5MG ATP5MJ ATP5MK ATP5PF ATP5PO ATP6AP2 ATP6V0B ATP6V0E1 ATP6V1G1 ATP8B2 ATXN2L ATXN7L3B AURKAIP1 B2M B4GALT1 B4GALT3 B9D1 BACH1 BACH2 BAG5 BAIAP2L1 BAK1 BANF1 BANK1 BASP1 BAX BAZ1A BAZ2A BAZ2B BBLN BBX BCAS4 BCL10 BCL11A BCL2 BCL2A1 BCL2L11 BCL7A BCL7B BCLAF1 BDP1 BECN1 BEND5 BIK BIN1 BIRC3 BIRC6 BLCAP BLK BLNK BLOC1S1 BLOC1S2 BLOC1S4 BLOC1S6 BLTP1 BLTP2 BMP2K BNIP2 BNIP3L BOD1L1 BOLA3 BPTF BRD2 BRD4 BRD7 BRD8 BRD9 BRI3 BRIX1 BRK1 BROX BRWD1 BSG BTAF1 BTF3 BTG1 BTG2 BTK BTLA BTN2A1 BTN2A2 BTN3A1 BTN3A2 BZW1 C11orf58 C12orf57 C12orf75 C1D C1GALT1C1 C1orf162 C9orf72 C9orf78 CACYBP CADM1 CALCOCO2 CALHM6 CALM1 CALM2 CALM3 CALR CALU CAMK1D CAMK2D CAMLG CANX CAP1 CAPG CAPN7 CAPZA2 CAPZB CARD16 CARD8 CARS2 CASC3 CASP1 CASP10 CASP3 CASP4 CASP8 CASP8AP2 CAST CAT CAV1 CBX1 CBX5 CCDC107 CCDC12 CCDC141 CCDC167 CCDC50 CCDC6 CCDC66 CCDC82 CCDC85B CCDC88C CCNC CCND3 CCNDBP1 CCNG1 CCNG2 CCNI CCNK CCNL2 CCNT2 CCR2 CCR7 CCS CCT2 CCT3 CCT5 CCT8 CD180 CD19 CD1C CD22 CD24 CD27 CD2AP CD320 CD37 CD38 CD40 CD44 CD46 CD47 CD48 CD52 CD53 CD55 CD58 CD59 CD69 CD72 CD74 CD79A CD79B CD81 CD82 CD83 CD86 CDC123 CDC37 CDC40 CDC42 CDC42SE1 CDC5L CDC73 CDCA7L CDK12 CDK13 CDK2AP2 CDKN2D CEBPB CEBPZ CEBPZOS CELF1 CELF2 CENPC CENPF CEP120 CEP128 CEP170 CEP350 CEP95 CEP97 CEPT1 CFAP97 CFL1 CFLAR CGGBP1 CHAC2 CHAMP1 CHCHD1 CHCHD2 CHCHD3 CHD1 CHD3 CHD4 CHD7 CHD8 CHD9 CHID1 CHLSN CHMP1A CHMP1B CHMP3 CHMP4B CHMP7 CHORDC1 CHPF CHRAC1 CHST12 CHST15 CHURC1 CIAO2A CIAO2B CIB1 CIITA CIRBP CIRSR CISD2 CITED2 CKAP4 CKLF CKS1B CLASRP CLEC2B CLEC2D CLINT1 CLK1 CLK2 CLK4 CLNS1A CLPTM1L CLPX CMPK1 CMTM6 CMTM7 CNBP CNN2 CNOT1 CNOT2 CNOT4 CNOT6L CNOT7 CNOT8 CNP CNPPD1 CNPY2 CNPY3 CNR2 CNST CNTRL COG2 COIL COL19A1 COMMD1 COMMD3 COMMD6 COPB1 COPB2 COPE COPS9 COPZ1 CORO1A COTL1 COX20 COX4I1 COX5A COX6A1 COX6B1 COX6C COX7A2 COX7B COX7C COX8A COXFA4 CPSF7 CRBN CREB1 CREB3L2 CREBBP CREBRF CRELD2 CRLF3 CRTAP CRYBG1 CSDE1 CSF3R CSGALNACT1 CSK CSKMT CSNK1A1 CSNK1G2 CSNK1G3 CTBP1 CTCF CTDSP1 CTNNBL1 CTSD CTSS CTSZ CUL1 CUL3 CUTA CWC15 CWC22 CWC25 CWF19L2 CXCL8 CXCR4 CXCR5 CXXC5 CYB561A3 CYB5A CYB5R3 CYB5R4 CYBB CYCS CYFIP2 CYLD CYRIB CYSLTR1 CYTH1 CYTH4 CYTIP DAD1 DAP3 DAPP1 DAZAP2 DBI DBNL DCK DCP2 DCPS DCTN1 DCTN3 DCTPP1 DDAH2 DDOST DDX17 DDX18 DDX21 DDX24 DDX27 DDX3X DDX42 DDX46 DDX5 DDX50 DDX6 DDX60L DECR1 DEGS1 DEK DENND1C DENND4A DENR DERL1 DERL2 DERL3 DGKA DGKD DHX15 DHX36 DHX38 DHX9 DIAPH1 DICER1 DIDO1 DIS3 DKC1 DMAC2L DMTF1 DMXL1 DNAJA1 DNAJA2 DNAJB1 DNAJB11 DNAJB14 DNAJB9 DNAJC1 DNAJC10 DNAJC15 DNAJC2 DNAJC21 DNAJC3 DNAJC8 DNAJC9 DNMT1 DNTTIP2 DOCK10 DOCK11 DOCK2 DPF2 DR1 DRAM2 DSTN DTNBP1 DTX3L DUSP1 DUSP22 DUSP5 DUT DYNLL1 DYNLL2 DYNLRB1 DYNLT3 DYRK1A EAF2 EAPP EBAG9 EBF1 ECI2 EDEM1 EDEM2 EDF1 EEA1 EEF1A1 EEF1B2 EEF1D EEF2 EFCAB14 EFHD2 EFR3A EGR1 EHBP1L1 EHMT1 EID1 EIF1 EIF1B EIF2AK2 EIF2B5 EIF2S2 EIF2S3 EIF3A EIF3D EIF3E EIF3F EIF3H EIF4A2 EIF4B EIF4G2 EIF4G3 EIF5 EIF5B ELF1 ELF2 ELK4 ELL2 ELOB ELOC ELOVL1 ELOVL5 EMB EMC6 EMC7 EML4 EMP3 ENAM ENSA EP300 EP400 EPB41 EPC1 EPRS1 EPS15 EPSTI1 ERAP1 ERAP2 ERBIN ERGIC2 ERGIC3 ERICH1 ERLEC1 ERN1 ERP44 ESCO1 ESD ESF1 ETS1 EVI2B EVL EXOC1 EXOSC10 EXOSC8 EZH1 EZR FAAP20 FABP5 FAM107B FAM111A FAM133B FAM13B FAM162A FAM174A FAM174C FAM204A FAM32A FAM76B FAU FBH1 FBL FBXL3 FBXL5 FBXO21 FBXO9 FBXW11 FCER2 FCF1 FCGR2B FCGR3B FCHSD2 FCMR FCRL1 FCRL2 FCRL3 FCRLA FDFT1 FDX1 FGD2 FGD3 FGL2 FGR FIG4 FKBP11 FKBP2 FLI1 FLII FLNA FLOT2 FMNL1 FNBP1 FNBP4 FNDC3B FNTA FOXJ3 FOXN2 FOXP1 FRYL FTH1 FTL FTSJ1 FUBP1 FUS FXR1 FXYD5 FYRD1 G0S2 G3BP1 G3BP2 GABARAPL2 GANAB GAPDH GAPT GBP1 GBP2 GBP4 GBP5 GCA GCC2 GDI1 GDI2 GFPT1 GGA2 GGH GGNBP2 GID8 GIT2 GLCCI1 GLIPR1 GLOD4 GLRX GM2A GMPPA GMPPB GNA13 GNAI2 GNAS GNB1 GNB2 GNG2 GNL3 GNLY GOLGA8A GOLGA8B GOLGB1 GOLT1B GON4L GORASP2 GOSR2 GPALPP1 GPATCH11 GPATCH8 GPBP1 GPBP1L1 GPCPD1 GPR155 GPR174 GPR18 GPR183 GPR65 GPRC5D GPSM3 GPX4 GRB2 GRINA GRK2 GRK3 GRK6 GRSF1 GSAP GSTK1 GSTO1 GSTP1 GTF2A1 GTF2F1 GTF2I GTF3A GUCD1 GUK1 GUSB GYG1 H1-10 H1-3 H1-4 H2AC20 H2AJ H2AZ1 H2AZ2 H3-3A H3-3B H4C3 HACD4 HBB HCK HCLS1 HCST HDAC1 HDAC2 HDAC9 HDGF HDLBP HEBP2 HECA HECTD1 HECTD4 HELZ HERC1 HERC4 HERPUD1 HHEX HIBCH HIF1A HINT2 HIPK2 HLA-A HLA-DMA HLA-DMB HLA-DOA HLA-DOB HLA-DPA1 HLA-DPB1 HLA-DQA1 HLA-DQA2 HLA-DQB1 HLA-DRA HLA-DRB1 HLA-E HLA-F HM13 HMG20B HMGB3 HMGN1 HMGN2 HNRNPA0 HNRNPA1 HNRNPA1L3 HNRNPA2B1 HNRNPC HNRNPD HNRNPDL HNRNPF HNRNPH1 HNRNPH2 HNRNPH3 HNRNPK HNRNPL HNRNPM HNRNPR HNRNPU HNRNPUL1 HOOK3 HOPX HP1BP3 HPF1 HPS1 HSD17B11 HSF1 HSP90AA1 HSP90AB1 HSP90B1 HSPA13 HSPA4 HSPA5 HSPB1 HSPH1 HUWE1 HVCN1 HYOU1 IARS2 IBTK ICAM3 ICE1 ICE2 ID3 IDH2 IDH3B IDI1 IER2 IER3IP1 IER5 IFI16 IFI27L1 IFI27L2 IFI35 IFI6 IFIH1 IFIT2 IFIT3 IFITM1 IFITM2 IFNAR2 IFNGR1 IFNGR2 IFT57 IGF1 IGLL5 IK IKBKB IKZF1 IKZF3 IL16 IL27RA IL2RG IL4R IL6R ILF3 IMP3 IMPDH2 ING3 ING4 INO80 INO80D INPP5D IQGAP1 IQGAP2 IQSEC1 IRAG2 IRF2 IRF2BP2 IRF3 IRF4 IRF7 IRF8 ISCU ISG15 ISG20 ISOC2 IST1 ITGB1 ITGB2 ITGB7 ITM2B ITM2C ITSN2 IVNS1ABP IWS1 JAK1 JCHAIN JMJD1C JTB JUN JUNB JUND KANSL2 KAT2B KAT6A KATNBL1 KCNK6 KDELR1 KDELR2 KDM2A KDM4B KDM5A KDM7A KHDRBS1 KIAA0040 KIAA1143 KIF20B KIF2A KLF2 KLF3 KLF6 KLHL24 KMT2A KMT2C KMT2E KMT5B KPNA4 KPNB1 KRCC1 KRI1 KTN1 KYNU LAIR1 LAMP1 LAMTOR1 LAMTOR4 LAMTOR5 LAP3 LAPTM4A LAPTM5 LARP1B LARP7 LARS1 LAT2 LAX1 LBH LBR LCP1 LDHA LDHB LENG1 LEPROTL1 LGALS1 LGALS3 LGALS9 LGMN LHPP LILRB1 LILRB4 LIMD2 LIPA LMAN1 LMAN2 LNPEP LPGAT1 LRIF1 LRPAP1 LRPPRC LRRC59 LRRFIP1 LRRK2 LSG1 LSM10 LSM14A LSM2 LSM4 LSM6 LSM7 LSM8 LTA4H LTAP1 LTB LUC7L LUC7L3 LY6E LY86 LY9 LYL1 LYN LYPLAL1 LYRM7 LYSMD2 LYST LYZ M6PR MACF1 MAF1 MAGT1 MALT1 MAN1A1 MANEA MANF MAP2K2 MAP3K1 MAP3K2 MAP3K8 MAP4 MAP4K1 MAP4K4 MAP7D3 MAPK1 MAPKAP1 MAPRE2 MARCKS MARCKSL1 MARF1 MAT2B MAX MBD2 MBD4 MBNL1 MBNL3 MBP MCEE MCM3 MCRIP1 MCTS1 MCUB MCUR1 MDM4 MEAF6 MECP2 MED1 MED10 MED13 MED15 MED28 MED30 MED4 MEF2A MEF2C MEGF9 MEI1 MESD METTL21A METTL8 MFF MFN1 MGAT2 MGME1 MIA2 MIA3 MIEN1 MIER1 MIF MIF4GD MIS18BP1 MITD1 MIXL1 MKI67 MKNK2 MKRN1 MLEC MLF2 MMADHC MOB1A MOB3A MORC3 MORF4L1 MPEG1 MPHOSPH8 MPRIP MRPL22 MRPL23 MRPL40 MRPL51 MRPL52 MRPL54 MRPL55 MRPS14 MRPS25 MRPS33 MRPS7 MS4A1 MSL1 MSL2 MSL3 MSN MT-ATP6 MT-CO3 MT-CYB MT-ND1 MT-ND2 MT-ND3 MT-ND4 MT-ND4L MT-ND5 MT-ND6 MTCH1 MTDH MTF2 MTHFD2 MTLN MTPN MTR MTRFR MTSS1 MX2 MYC MYCBP2 MYDGF MYH9 MYL12A MYL12B MYO1G MYO9B MZB1 N4BP2L1 N4BP2L2 NACA NAMPT NANS NAP1L1 NASP NAXE NBDY NBEAL1 NBN NCBP2 NCBP3 NCF1 NCF4 NCKAP1L NCOR1 NCR3 NDUFA1 NDUFA11 NDUFA13 NDUFA6 NDUFA9 NDUFAB1 NDUFAF3 NDUFB1 NDUFB11 NDUFB3 NDUFB4 NDUFB6 NDUFB7 NDUFB8 NDUFC2 NDUFS5 NDUFS6 NDUFS8 NECAP2 NELFCD NEMF NEU1 NFE2L1 NFE2L2 NFKB2 NFKBIA NFX1 NFYB NGDN NHERF1 NHP2 NIBAN3 NICOL1 NIFK NIN NIPA2 NIPBL NIT2 NKG7 NKTR NLRC5 NLRP1 NME1 NMRK1 NMT1 NOC3L NOL8 NOLC1 NOMO1 NONO NOP10 NOP53 NOPCHAP1 NPAT NPM1 NR1H2 NR3C1 NSA2 NSD3 NSL1 NSMCE1 NSMCE3 NSRP1 NSUN5 NT5C NT5DC1 NT5DC2 NUAK2 NUB1 NUCB1 NUCB2 NUCKS1 NUCLEOLIN NUDC NUDT22 NUFIP2 NUGGC NUMA1 NUP214 NUP62 NUP88 NXPE3 OARD1 OAS1 OCIAD1 OCIAD2 OFD1 OGA OGFRL1 OOEP OPN3 OPTN ORAI1 ORAI2 ORMDL1 ORMDL2 OS9 OSBPL10 OSBPL11 OSBPL8 OSER1 OSGEP OST4 OSTC OSTF1 OTUD1 OTUD5 OXLD1 P2RX5 P2RY10 P2RY8 P4HB PABPC1 PACS1 PAFAH1B1 PAFAH1B2 PAIP1 PAIP2 PAK2 PAPOLA PARM1 PARP1 PARP12 PARP14 PARP15 PARP8 PARP9 PARVG PATL2 PAX5 PAXBP1 PAXX PBRM1 PBXIP1 PCBP1 PCBP2 PCDH9 PCF11 PCGF5 PCIF1 PCM1 PCMTD1 PCNP PDCD10 PDCD4 PDCD6 PDCD6IP PDE4B PDE7A PDIA3 PDIA4 PDIA5 PDIA6 PDK1 PDLIM1 PDRG1 PDS5A PDXK PEA15 PEBP1 PERP PFDN5 PFKL PFN1 PGAM1 PGLS PGM3 PGRMC2 PHACTR1 PHC3 PHF1 PHF11 PHF12 PHF14 PHF20 PHF21A PHF3 PHF6 PHKB PHPT1 PHTF2 PICALM PIGC PIGK PIGT PIK3AP1 PIK3CA PIK3CD PIK3R1 PIKFYVE PIM1 PIM2 PIP4K2A PIP4P1 PITHD1 PITPNB PKHD1L1 PKIG PKN2 PLAAT2 PLAAT3 PLAAT4 PLAC8 PLCG2 PLCL2 PLD3 PLD4 PLEK PLEKHA2 PLEKHA3 PLEKHF2 PLEKHG1 PLEKHO1 PLGRKT PLP2 PLPP5 PMPCB PNISR PNN PNOC PNPLA2 PNPLA8 PNRC1 PNRC2 POLE3 POLE4 POLR1D POLR1F POLR2A POLR2G POLR2L POLR3GL POMP POU2AF1 POU2F2 PPA1 PPCDC PPCS PPDPF PPHLN1 PPIB PPID PPIG PPM1G PPM1K PPOX PPP1CA PPP1CC PPP1R10 PPP1R11 PPP1R12A PPP1R14A PPP1R15A PPP1R18 PPP1R2 PPP1R21 PPP2R2D PPP2R5A PPP3CA PPP3CC PPP4C PPP4R3A PPP4R3B PPP6R3 PPTC7 PPWD1 PRDM1 PRDM2 PRDX1 PRDX2 PRDX3 PRDX4 PRDX5 PREB PREX1 PRKAA1 PRKACB PRKCB PRKD3 PRKDC PRMT2 PRNP PRP4K PRPF3 PRPF38B PRPF39 PRPF40A PRPF6 PRPF8 PRR13 PRRC2B PRRC2C PSENEN PSIP1 PSMA2 PSMA3 PSMA5 PSMA7 PSMB1 PSMB2 PSMB3 PSMB6 PSMB7 PSMB9 PSMC2 PSMD4 PSMD8 PSME1 PSME2 PTBP3 PTCD3 PTDSS1 PTEN PTGS2 PTK2B PTMA PTOV1 PTP4A2 PTPN1 PTPN11 PTPN18 PTPN2 PTPN6 PTPRA PTPRC PTTG1 PUM1 PUM2 PURA PWP1 PXK PYCR1 PYCR2 PYURF QRSL1 R3HDM2 R3HDM4 RAB11A RAB11FIP2 RAB14 RAB1A RAB21 RAB29 RAB30 RAB31 RAB7A RAB8A RAB8B RABAC1 RABEP1 RABGAP1L RAC1 RAC2 RACK1 RAD21 RAD23A RALB RALBP1 RALGPS2 RANBP1 RANBP6 RANGRF RAPGEF1 RASA2 RASGRP2 RASSF2 RASSF3 RASSF5 RB1 RBBP7 RBCK1 RBL2 RBM17 RBM22 RBM23 RBM25 RBM26 RBM28 RBM33 RBM38 RBM39 RBM41 RBM47 RBM48 RBM5 RBM6 RBM8A RBMX RC3H1 RCAN3 RCBTB2 RCN2 RCOR3 RCSD1 RDH11 RECQL REEP5 REL RER1 RERE RESF1 REST REV3L REX1BD REXO2 RFX5 RGS1 RGS13 RGS16 RGS19 RHBDF2 RHOA RHOF RHOG RHOH RHOQ RIC3 RICTOR RIF1 RIGI RILPL2 RINL RIOK3 RIPOR2 RNASEH2B RNASET2 RNF126 RNF141 RNF145 RNF166 RNF167 RNF181 RNF213 RNF216 RNF44 RNMT RNPC3 RNPS1 ROCK1 ROMO1 RP9 RPA2 RPAIN RPAP3 RPF1 RPL10 RPL10A RPL11 RPL12 RPL13 RPL13A RPL14 RPL15 RPL18 RPL18A RPL19 RPL21 RPL22 RPL23 RPL23A RPL24 RPL26 RPL26L1 RPL27 RPL27A RPL28 RPL29 RPL3 RPL30 RPL31 RPL32 RPL34 RPL35 RPL35A RPL36 RPL36AL RPL37 RPL37A RPL38 RPL39 RPL4 RPL41 RPL5 RPL6 RPL7 RPL7A RPL8 RPL9 RPLP1 RPLP2 RPN1 RPN2 RPP38 RPRD2 RPS10 RPS11 RPS12 RPS13 RPS14 RPS15 RPS15A RPS16 RPS17 RPS18 RPS19 RPS19BP1 RPS2 RPS20 RPS21 RPS23 RPS24 RPS25 RPS26 RPS27 RPS27A RPS27L RPS28 RPS29 RPS3 RPS3A RPS4X RPS4Y1 RPS5 RPS6 RPS6KA1 RPS7 RPS8 RPS9 RPSA RRBP1 RRP7A RSBN1 RSBN1L RSF1 RSL1D1 RSL24D1 RSRC2 RSRP1 RTN3 RTN4 RUBCNL RUFY1 RUNX3 S1PR1 S1PR4 SAFB SAFB2 SAMD9 SAMD9L SAP30BP SAR1A SAR1B SARAF SAV1 SBDS SBNO1 SCAF11 SCARB2 SCFD1 SCIMP SCPEP1 SDC1 SDCBP SDCCAG8 SDF2L1 SDHAF3 SDR39U1 SEC11C SEC13 SEC14L1 SEC23B SEC24A SEC24D SEC61A1 SEC61B SEC61G SEC62 SEC63 SECISBP2L SEL1L SEL1L3 SELENOK SELENOM SELENOS SELENOT SELENOW SELL SELPLG SEM1 SEMA4A SEMA4B SENP6 SENP7 SEPHS2 SERBP1 SERF2 SERINC1 SERP1 SERPINB1 SERTAD2 SESN3 SET SETBP1 SETD2 SETD5 SETX SF1 SF3A1 SF3B1 SF3B2 SF3B5 SFPQ SFSWAP SFT2D2 SGF29 SGK1 SH3BGRL SH3BGRL3 SH3BP2 SH3BP5 SHISA5 SHKBP1 SHOC2 SIGLEC10 SIL1 SIN3B SINHCAF SIPA1 SIPA1L1 SIRT7 SIT1 SKAP2 SKIC3 SKIL SKP1 SLA SLAIN2 SLAMF6 SLAMF7 SLC16A7 SLC1A4 SLC25A1 SLC25A37 SLC25A4 SLC25A5 SLC25A6 SLC2A3 SLC2A6 SLC35B1 SLC38A1 SLC38A5 SLC39A7 SLC3A2 SLC44A1 SLC44A2 SLC50A1 SLF2 SLK SLTM SLU7 SMAP2 SMARCA5 SMARCC1 SMARCC2 SMC1A SMC3 SMC4 SMC5 SMC6 SMCHD1 SMDT1 SMG1 SMG7 SMIM14 SMIM29 SMNDC1 SMS SMU1 SNAP23 SND1 SNN SNRNP200 SNRNP25 SNRNP27 SNRNP70 SNRPD1 SNRPG SNW1 SNX1 SNX10 SNX17 SNX2 SNX22 SNX29 SNX3 SNX5 SNX6 SOCS4 SOD1 SON SORL1 SP100 SP110 SP140 SP140L SPAG9 SPATS2 SPCS1 SPCS2 SPCS3 SPEN SPG11 SPI1 SPIB SPINT2 SPN SPOPL SPSB3 SPTAN1 SPTBN1 SPTSSA SPTY2D1 SREK1IP1 SRGN SRI SRM SRP14 SRP19 SRP54 SRP72 SRP9 SRPK2 SRPRA SRPRB SRRM1 SRRM2 SRRT SRSF1 SRSF10 SRSF11 SRSF2 SRSF3 SRSF4 SRSF5 SRSF7 SRSF8 SS18L2 SSB SSBP4 SSNA1 SSR1 SSR2 SSR3 SSR4 SSU72 ST13 ST3GAL5 ST6GALNAC4 STAG2 STAP1 STAT1 STAT2 STAT3 STAT6 STIM2 STK10 STK17A STK17B STK38 STK4 STOML2 STRBP STT3A STT3B STUB1 STX7 STXBP3 SUB1 SUCLG1 SUDS3 SUGP2 SUMO1 SUMO2 SUMO3 SUN2 SUPT16H SUPT20H SUPT5H SURF4 SUZ12 SVBP SVIP SWAP70 SYF2 SYK SYNCRIP SYNE2 SYNGR2 SYNRG SYPL1 SYTL1 TAF15 TAF1D TAF7 TAF9 TAGAP TAGLN2 TANK TAOK1 TAOK3 TASOR TBC1D10C TBC1D22A TBC1D5 TBC1D9 TBCB TBK1 TBL1XR1 TCEA1 TCERG1 TCF12 TCF4 TCL1A TCP1 TDP2 TECR TENT5C TERF2IP TES TET2 TFAM TGFB1 TGFBR2 TGOLN2 TGS1 THAP11 THAP12 THAP5 THOC2 THRAP3 THUMPD1 TIA1 TIAL1 TIMD4 TIMM13 TIMM17A TIMM17B TIMM8B TINF2 TK1 TLE5 TLK1 TLN1 TLR10 TM9SF2 TMA7 TMBIM1 TMBIM6 TMCO1 TMED10 TMED2 TMED3 TMED9 TMEM123 TMEM131 TMEM131L TMEM134 TMEM154 TMEM160 TMEM167A TMEM167B TMEM18 TMEM208 TMEM243 TMEM248 TMEM258 TMEM259 TMEM263 TMEM59 TMEM60 TMF1 TMOD3 TMPO TMSB4X TMX4 TNFAIP8 TNFRSF13B TNFRSF13C TNFRSF14 TNFRSF17 TNFRSF1B TNIP1 TNKS2 TNRC6A TNRC6B TOB2 TOMM20 TOMM7 TOP1 TOP2B TOPBP1 TOR1AIP1 TP53INP1 TPM3 TPP1 TPR TPST2 TPT1 TRA2A TRA2B TRABD TRAF3IP3 TRAF5 TRAF7 TRAM1 TRAM2 TRAPPC10 TRAPPC2L TRIB1 TRIB2 TRIM22 TRIM33 TRIM38 TRIM44 TRIM52 TRIM56 TRIM69 TRIO TRIP12 TRIR TRMT1 TRMT13 TRPM7 TRRAP TSC22D3 TSEN15 TSLIG1 TSLIG2 TSPAN13 TSPAN3 TSPO TSPYL1 TSR2 TSTD1 TTC14 TTC3 TTC7A TTF1 TTN TUBA1A TUBA1B TUBB TUT4 TXN TXNDC11 TXNDC15 TXNDC17 TXNIP TXNRD1 U2SURP UAP1 UBA2 UBA5 UBA52 UBA7 UBAP2L UBB UBE2D1 UBE2D3 UBE2G1 UBE2G2 UBE2I UBE2J1 UBE2L6 UBE2N UBE2R2 UBLCP1 UBTF UBXN1 UBXN4 UCP2 UFD1 UFL1 UFM1 UGCG UGP2 UHMK1 UHRF2 UIMC1 UNC119 UNC93B1 UPF2 UQCRFS1 UQCRH UQCRQ URI1 USF2 USF3 USO1 USP1 USP12 USP15 USP24 USP28 USP3 USP33 USP34 USP4 USP6NL USP8 USPL1 UTP6 UTRN UVRAG VAMP2 VAMP8 VASP VCP VCPIP1 VCPKMT VDAC1 VEZF1 VHL VIM VMA22 VNN2 VOPP1 VPREB3 VPS13A VPS13C VPS26A VPS28 VPS35 VPS41 VPS4B VRK2 VSIR WAC WAPL WARS1 WAS WASF2 WASHC2A WASHC2C WASHC4 WBP11 WBP2 WDFY4 WDR11 WDR43 WDR74 WDR82 WDR83OS WIPF1 WIPI1 WNK1 WSB1 WTAP XAF1 XBP1 XPA XPC XPO1 XPO6 XRCC5 XRCC6 XRN2 YBX1 YBX3 YIF1A YIF1B YIPF1 YIPF5 YPEL3 YPEL5 YTHDC1 YTHDC2 YWHAB YWHAE YWHAG YWHAH YWHAQ YWHAZ YY1 ZBED11 ZBED5 ZBP1 ZBTB1 ZBTB18 ZBTB20 ZBTB24 ZBTB35 ZBTB38 ZBTB7A ZC3H13 ZC3H14 ZC3H7A ZC3H8 ZC3HAV1 ZCCHC10 ZCCHC7 ZEB2 ZFC3H1 ZFP36 ZFP36L1 ZFP36L2 ZFR ZKSCAN1 ZMAT2 ZMYM2 ZMYM4 ZMYND11 ZMYND8 ZNF106 ZNF107 ZNF146 ZNF148 ZNF217 ZNF22 ZNF24 ZNF267 ZNF292 ZNF326 ZNF33A ZNF451 ZNF480 ZNF506 ZNF581 ZNF593 ZNF638 ZNF639 ZNF644 ZNF652 ZNF721 ZNF770 ZNF800 ZNF830 ZNF91 ZNF92 ZNHIT6 ZNRD2 ZRSR2 ZSWIM7

Column: 42003_2024_7289_MOESM5_ESM.xlsx-Supplementary_Figure_4_2_xls-gene_id
Genes (832): ABHD14A ABI3 ABRACL ACTB ACTG1 ACTR3 ADGRG1 ADRB2 ADSS2 AHNAK AIMP1 AKAP17A AKAP19 AMBRA1 ANKRD11 ANKRD12 ANP32E ANXA2 ANXA2R ANXA6 AP2S1 APOBEC3C APOBEC3G ARB2A ARHGAP15 ARHGAP26 ARHGAP30 ARHGAP4 ARHGAP45 ARHGEF3 ARID5B ARIH2 ARL4C ARL6IP1 ARLN ARMC9 ARPC1B ARPC2 ARPC3 ARPC4 ARPC5L ASF1A ATP1B3 ATP2B4 ATP5F1E ATP5MC2 ATP5MC3 ATP5MF ATP5MG ATP5MK ATP5PB ATP5PD ATP5PO ATP6AP2 ATP6V0D1 ATP6V0E1 ATP8B2 AUP1 BABAM1 BAIAP2L1 BANF1 BATF BCAS3 BCL7C BEST1 BIN1 BLCAP BLOC1S1 BRD2 BRD4 BRK1 BST2 BTG1 BTN3A2 C12orf57 C14orf119 C16orf54 C19orf53 CALCOCO2 CALM2 CALR CAMLG CANX CAPNS1 CARD16 CCDC59 CCL4 CCL4L2 CCL5 CCND2 CCNDBP1 CCSER2 CCT5 CCT6A CD2 CD3D CD3G CD47 CD48 CD52 CD53 CD6 CD63 CD69 CD74 CD81 CD8A CD8B CDC42EP3 CDC42SE2 CDK12 CDK2AP2 CDKN2D CDV3 CEBPB CEP78 CHCHD2 CHCHD3 CHD2 CHD3 CHD4 CHMP1A CHMP1B CHORDC1 CHST12 CHURC1 CIAO2A CIAO2B CIRBP CKLF CLDND1 CLIC1 CLIC3 CLVS1 CMC2 CMTM3 CNOT1 CNPY2 COA3 COMMD3 COMMD6 COMMD7 COMMD8 COMT COPB1 COPS9 COPZ1 CORO1A COX14 COX17 COX5A COX6A1 COX7B COX7C COX8A CRBN CRIP1 CSF3R CSKMT CSNK1G2 CSNK2B CST3 CST7 CSTB CTBP1 CTDNEP1 CTSC CTSD CWC15 CX3CR1 CXCL8 CYB561D2 CYBC1 DAD1 DAXX DAZAP2 DBI DDIT4 DDT DDX21 DDX39A DECR1 DENND2D DNAJB1 DNAJC15 DPY30 DUSP1 DUSP2 DUSP23 DYNC1H1 DYNLL1 DYNLRB1 DYNLT1 EAPP EBAG9 EBP EDF1 EEF1A1 EEF1B2 EEF1D EFHD2 EIF1 EIF1B EIF3A EIF3F EIF3G EIF3K EIF4B EIF4G2 EIF5A EIF6 ELF2 EOMES EPC1 EVI2A EVI2B FAM174C FCER1G FCGR3A FCN1 FCRL6 FDFT1 FGFBP2 FIP1L1 FKBP1A FKBP2 FNBP1 FNTA FRG1 FTL G0S2 GABARAPL2 GADD45GIP1 GAPDH GBP1 GBP4 GBP5 GCDH GDI2 GIMAP1 GIMAP2 GIMAP4 GIMAP6 GIMAP7 GLIPR1 GLRX GLUL GNAI2 GNAS GNG5 GOLGA4 GOLGA8A GPR108 GPX1 GSDMD GSPT1 GSTO1 GUSB GZMA GZMB GZMH H1-10 H1-2 H1-3 H1-4 H2AZ1 H2AZ2 H3-3A H3-3B H4C3 HAX1 HCST HEBP2 HERPUD1 HIGD2A HIKESHI HINT2 HLA-A HLA-B HLA-DMA HLA-DPA1 HLA-DPB1 HLA-DRA HLA-DRB1 HLA-E HMOX2 HNRNPA0 HNRNPA1 HNRNPA1L3 HNRNPA2B1 HNRNPA3 HNRNPC HNRNPDL HNRNPF HNRNPU HPS1 HSD17B11 HSP90B1 HSPA5 HSPA8 HSPB1 HSPE1 IAH1 ICAM2 ID2 IDS IER2 IER3IP1 IFI16 IFI27L2 IFI35 IFITM1 IFNGR1 IKZF3 IL10RA IL2RG IL32 IL7R ILK IMP3 IRF1 IRF2BP2 ITGA4 ITGB2 JAK1 JPT1 JTB JUN JUNB JUND KARS1 KDM5B KIF2A KLF13 KLF2 KLF3 KLF6 KLRD1 KLRG1 KMT2A KMT2C KMT2E KRT10 KTN1 LAIR1 LAIR2 LAMP1 LAMTOR2 LAMTOR5 LARS1 LBH LDHA LDHB LEPROTL1 LGALS1 LIMD2 LRIF1 LSM2 LSM6 LTAP1 LY6E LYN LYZ MACROH2A1 MAMDC2 MAP3K8 MAT2B MCUB MDH1 MEA1 MECOM MEF2D MESD METRNL METTL23 METTL5 MGAT4A MGST3 MICOS10 MICOS13 MIEN1 MIF MRFAP1 MRFAP1L1 MRPL18 MRPL21 MRPL34 MRPL41 MRPL43 MRPL51 MRPL52 MRPS12 MRPS18B MRPS18C MRPS5 MRPS6 MT-ATP8 MT-CYB MT-ND4L MT2A MTCH1 MTIF3 MTLN MTPN MTRFR MUS81 MYL12A MYL12B MYOM2 NAA10 NAA38 NACA NAMPT NAP1L1 NAPA NARS1 NBEAL1 NCBP2AS2 NCKAP1L NCOR2 NCR3 NDUFA1 NDUFA10 NDUFA11 NDUFA12 NDUFA13 NDUFA5 NDUFA9 NDUFAB1 NDUFAF3 NDUFB1 NDUFB11 NDUFB2 NDUFB3 NDUFB4 NDUFB5 NDUFB8 NDUFC2 NDUFS2 NDUFS7 NEDD8 NENF NFKBIA NHERF1 NKG7 NOL8 NOP10 NOP53 NOP56 NOP58 NSA2 NT5C NUDT5 OAZ1 OCIAD1 OGA OOEP OPTN ORMDL2 ORMDL3 OST4 OSTC OSTF1 P4HB PA2G4 PAF1 PAIP2 PARK7 PARP4 PAXX PCNP PDCD6 PDHB PDLIM2 PET100 PFDN6 PFN1 PHB2 PICALM PIK3R1 PIM1 PIN1 PIN4 PIP4K2A PITPNC1 PLAAT3 PLAAT4 PLAC8 PLEK PLEKHA7 PLEKHF1 PLIN2 PLP2 PMAIP1 PNRC1 POLR1F POLR1H POLR2B POLR2G POLR2L PPDPF PPIA PPIE PPP1R15A PPP1R18 PPP1R35 PPP2CA PPP2R5C PRDM1 PRDX1 PRDX2 PRF1 PRKCH PRMT2 PRNP PRR13 PRR5 PRR5L PRSS23 PSENEN PSMA1 PSMA2 PSMA4 PSMA5 PSMA7 PSMB2 PSMB3 PSMB8 PSMB9 PSMC4 PSMC6 PSMD7 PSMD8 PSME1 PSME3IP1 PTEN PTGER2 PTGES3 PTMA PTMS PTP4A2 PTPN4 PTPN6 PTPRA PYCARD R3HDM4 RAB11A RAB37 RAB5C RAB5IF RAC2 RACK1 RAD21 RAN RAP1B RASAL2 RBFOX2 RBIS RBM3 RBM38 RBM39 RBM5 RBX1 REEP5 RESF1 RHBDF2 RHOA RLIM RNASEH2C RNASET2 RNF125 RNF145 RNF149 RNF166 RNF167 RNF181 RNF7 RO60 RPA2 RPF1 RPL10 RPL12 RPL13 RPL13A RPL14 RPL18A RPL19 RPL21 RPL22 RPL23 RPL23A RPL24 RPL26 RPL27 RPL27A RPL28 RPL3 RPL30 RPL31 RPL34 RPL35 RPL35A RPL36 RPL37 RPL37A RPL38 RPL4 RPL41 RPL5 RPL6 RPL7 RPL7A RPL8 RPL9 RPLP0 RPLP1 RPLP2 RPS10 RPS11 RPS12 RPS13 RPS15A RPS16 RPS17 RPS19 RPS20 RPS21 RPS23 RPS25 RPS26 RPS27 RPS27A RPS27L RPS28 RPS29 RPS3 RPS3A RPS5 RPS7 RPS8 RPSA RTF2 RTRAF RUNX3 RWDD1 S100A10 S100A11 S100A12 S100A4 S100A8 S100A9 S1PR1 S1PR4 S1PR5 SAMD9 SAMD9L SAMHD1 SARS1 SASH3 SAT1 SBDS SCAI SDHA SDHC SDHD SEC11A SEC13 SELENOF SELENOH SELENOK SELPLG SEM1 SEPTIN1 SEPTIN6 SEPTIN7 SEPTIN9 SERINC3 SERPINB1 SERPINB6 SET SF3B1 SFT2D2 SH2D1A SH2D2A SH3BGRL SH3BGRL3 SH3BP1 SH3KBP1 SHFL SIT1 SIVA1 SKP1 SLAMF6 SLAMF7 SLC25A3 SLC25A37 SLC27A4 SLC2A3 SLC35F1 SLC38A2 SLFN5 SMAP2 SMIM10L1 SMIM26 SMIM29 SNRNP27 SNRPD2 SNRPD3 SNRPE SNRPG SNRPN SOD1 SPCS1 SPCS2 SPN SRI SRRM1 SRSF1 SRSF11 SRSF3 SRSF4 SRSF5 SSBP1 SSBP4 SSR2 SSR3 ST3GAL5 ST6GAL1 STARD3NL STAT1 STAT4 STING1 STK17B SUCLG1 SUMO2 SUN2 SUPT4H1 SUPT5H SYF2 SYNCRIP SYNE2 SYTL3 TAF15 TAGAP TAGLN2 TALDO1 TAP1 TAP2 TAX1BP1 TBCB TCEA1 TCF25 TECR TERF2IP TEX264 TGFB1 THOC2 THYN1 TIA1 TIGIT TIMM8B TLE5 TMBIM4 TMBIM6 TMCO1 TMED4 TMEM14B TMEM160 TMPO TMSB10 TMSB4X TNFAIP3 TPM4 TPT1 TRAPPC1 TRMT112 TSC22D3 TSPYL2 TSTD1 TTC38 TUBA4A TUBB TUT4 TUT7 TWF2 TXNDC17 TXNIP TXNRD1 TYROBP U2SURP UBA52 UBALD2 UBE2A UBE2B UBE2D2 UBE2F UBE2L6 UBE2V2 UBE3C UBL5 UCP2 UQCR10 UQCR11 UQCRB UQCRC2 UQCRH UQCRHL URI1 USP15 USP28 UXT VAMP2 VAMP5 VAMP8 VDAC1 VIM WAPL WASF2 WDR1 WDR83OS WTAP XCL2 YARS1 ZC3H13 ZFP36L2 ZNF652 ZNF655 ZNF683 ZNF706 ZNF90 ZRANB2 ZYX

Column: 42003_2024_7289_MOESM5_ESM.xlsx-Supplementary_Figure_4_3_xls-gene_id
Genes (706): ABCE1 ABHD17A ABI3 ACAP2 ACSL4 ACTB ACTG1 ACTR2 ACTR3 ADAM10 ADAR ADD1 ADD3 ADGRG1 AGTPBP1 AHNAK AKAP13 ANKRD44 ANP32E ANXA2 AP2B1 API5 APOBEC3C APOL6 ARAP2 ARCN1 ARFGEF1 ARHGDIB ARHGEF3 ARHGEF6 ARID1A ARL4C ARL6IP5 ARPC5 ASH1L ATF2 ATF7IP ATG12 ATM ATP11B ATP2B4 ATP5F1A ATP5F1D ATP5ME ATP5MF ATP6V0B ATP8B2 ATRX ATXN7L3B BAZ1B BCL11B BCL9L BIRC6 BLCAP BLTP1 BPTF BRD2 BRD7 BROX BSG BTG1 BTN3A1 BTN3A2 BZW1 CAB39 CALR CAMLG CAND1 CAPZA1 CBL CBLB CBX5 CCDC186 CCDC69 CCDC88C CCL4L2 CCL5 CCND2 CCNG1 CCNI CCNK CCSER2 CCT2 CD164 CD2 CD226 CD3G CD46 CD47 CD48 CD69 CD74 CD81 CD96 CD99 CDC42 CDC42EP3 CDC42SE2 CDC50A CDK12 CDV3 CEBPB CEBPZOS CELF1 CELF2 CEP350 CGGBP1 CHD3 CHD9 CIRBP CKAP5 CLK1 CLTC CMC1 CMPK1 CNOT6L COPB2 CORO1A CPNE3 CRIP1 CRTAM CRYBG1 CSDE1 CSF3R CST3 CTCF CTSW CX3CR1 CXCL8 CXCR4 CYLD CYTH1 DAZAP2 DDIT4 DDX17 DDX3X DDX50 DDX6 DDX60 DDX60L DENND4A DHX15 DHX9 DIAPH1 DNAJB14 DOCK10 DOCK11 DOCK2 DOCK8 DPP7 DTX3L DUSP1 DUSP2 DYRK1A ECPAS EEF1A1 EEF1B2 EEF1D EEF2 EFCAB14 EIF1 EIF2S3 EIF3E EIF3H EIF4A2 EIF4B EIF4E3 EIF4G2 ELF1 ELK4 EMB ENPP4 EP300 EPRS1 EPS15 ERAP1 ERBIN ESCO1 ESYT2 ETNK1 ETS1 EVI2B EXOC5 FAM107B FCGR3B FCRL6 FGFBP2 FLII FNBP1 FOS FOXN2 FPR1 FRYL FTH1 FUBP1 G0S2 G3BP1 GAPDH GBP1 GBP3 GBP4 GBP5 GCLM GIMAP2 GIMAP4 GIMAP6 GLIPR1 GLS GNAI3 GNG2 GNLY GPBP1 GPR174 GPRIN3 GRSF1 GSPT1 GUSB GZMB GZMK GZMM H1-10 H1-2 H1-3 H1-4 H2AC20 H3-3A H3-3B H4C3 HBA1 HBA2 HBB HECA HECTD1 HELZ HERC1 HERPUD1 HLA-A HLA-DPB1 HLA-DRB1 HMGB1 HNRNPA2B1 HNRNPA3 HNRNPC HNRNPDL HNRNPH1 HNRNPU HP1BP3 HSD17B11 HSP90AA1 HSPA5 HSPH1 HUWE1 IBTK ICAM3 ICE1 ICE2 IDS IER2 IFI16 IFITM1 IFITM2 IFITM3 IGF2R IKZF1 IKZF3 IL2RG IL32 IL7R INPP4B IPO7 IQGAP1 IQGAP2 IRF2 ITCH ITGA4 ITGB1 ITGB2 ITGB7 JUN JUNB JUND KAT2B KAT6A KDM5A KHDRBS1 KIDINS220 KIF2A KLF12 KLF13 KLF6 KLRD1 KMT2A KRAS KTN1 LAMTOR4 LARS1 LBH LCK LCOR LCP1 LGALS1 LIMD2 LNPEP LPAR6 LPIN2 LRPAP1 LRPPRC LSP1 LST1 LY6E LYST MACF1 MAGT1 MARF1 MBNL1 MBNL2 MBP MCPH1 MDFIC MDM2 ME2 MED1 MED13 MIA3 MIER1 MIF MIS18BP1 MLH3 MNDA MOB1A MORC3 MSH2 MSI2 MSN MT-CO1 MT-CO2 MT-CO3 MT-CYB MT-ND4L MT-ND5 MT-ND6 MTPN MUS81 MXD1 MYCBP2 MYSM1 N4BP2L2 NAP1L1 NASP NBN NCOA1 NCOA2 NCOA3 NDUFA13 NDUFB2 NDUFB8 NEDD8 NEK7 NFATC2 NFKBIA NHERF1 NIFK NIN NKTR NPAT NR3C1 NSA2 NUB1 NUFIP2 NUP153 NUP50 OAS2 OFD1 OGT OSBPL8 PAF1 PAK2 PARP14 PARP8 PARP9 PAXX PCBP2 PCGF5 PCM1 PDCD4 PDCD6IP PDE3B PDIA3 PDS5A PFN1 PGAM1 PHACTR2 PHC3 PHF11 PHF3 PIAS1 PICALM PIP4K2A PJA2 PKM PLAC8 PLCL2 PLEK PLEKHA1 PLEKHA2 PNN PNRC1 PNRC2 PPDPF PPHLN1 PPP1CA PPP1CB PPP1R15A PPP2R5C PPP6R3 PPWD1 PRAF2 PRDM2 PRF1 PRKAA1 PRKACB PRKCB PRKDC PRPF3 PRPF40A PRPF8 PRR13 PRRC2B PRRC2C PSMA7 PSME2 PTBP3 PTGES3 PTMA PTP4A2 PTPN22 PTPN4 PTPRC PUM1 PUM2 PURB PYHIN1 RAB14 RAB22A RAB5C RAB8B RABAC1 RANBP2 RANBP6 RAP1B RASA2 RASGRP1 RBL2 RBM25 RBM26 RBMS1 RC3H1 RDH11 RESF1 REX1BD RGS2 RICTOR RIPOR2 RNF125 RNF213 RNF6 RO60 RORA RPL10A RPL15 RPL18A RPL19 RPL23 RPL23A RPL24 RPL27 RPL29 RPL30 RPL35A RPL37 RPL37A RPL38 RPL4 RPL41 RPL5 RPL6 RPL7A RPS11 RPS12 RPS18 RPS20 RPS21 RPS23 RPS24 RPS26 RPS27A RPS28 RPS3 RPS4X RPS4Y1 RPS5 RPS6 RPS6KA3 RPS8 RPSA RSL1D1 S100A12 S100A8 S100A9 S1PR5 SAMD3 SAMD9 SAMD9L SAMHD1 SAR1A SASH3 SAT1 SBNO1 SCAF11 SEC31A SECISBP2L SEL1L SELENOF SELENOH SELPLG SENP6 SERF2 SERINC1 SERINC3 SERPINA1 SET SETD3 SETX SF3B1 SH2D1A SH2D2A SH3BGRL3 SH3KBP1 SKIC3 SKP1 SLAMF6 SLAMF7 SLC25A5 SLC38A1 SLC4A7 SLFN5 SLU7 SMCHD1 SMG1 SMNDC1 SMU1 SNRK SNX6 SORL1 SOS1 SP100 SPCS3 SPN SPON2 SPTBN1 SRRM2 SRSF3 SRSF5 SRSF6 SRSF9 SSR1 STAG2 STAT1 STAT2 STAT4 STK17A STK17B STK4 STXBP3 SUCLG1 SUCLG2 SUN2 SUPT16H SUPT20H SUZ12 SYNCRIP SYNE1 SYNE2 SYNRG SYTL2 TAF15 TAF1D TAGLN2 TARS1 TASOR TBC1D10C TBC1D5 TBCB TBCC TBK1 TC2N TCF25 TES TGFBR1 TGFBR3 TGOLN2 THEMIS TIA1 TIAL1 TLN1 TM9SF3 TMA7 TMBIM6 TMED5 TMEM123 TMEM131 TMOD3 TMX3 TNFAIP3 TNFAIP8 TNKS2 TNRC6A TNRC6B TOMM20 TOP2B TOPBP1 TOR1AIP1 TPI1 TPM3 TPP2 TPR TPT1 TRAM1 TRANK1 TRAPPC10 TRIM38 TRIP12 TRIR TRPM7 TSC22D3 TTC14 TTC3 TUBA1A TUBA1B TXNIP TYROBP UBA52 UBA6 UBE4A UBR5 UCP2 UFL1 UFM1 UHMK1 USO1 USP24 USP28 USP3 USP33 USP34 USP9X UTRN VBP1 VCAN VCL VCPIP1 VHL VMA21 VNN2 VPS13A VPS13B VPS13C VSIR WAC WAPL WASHC4 WDR82 WIPF1 WNK1 WTAP WWP1 XAF1 XPO1 XRCC5 XRN1 YWHAZ ZAP70 ZBTB11 ZBTB38 ZC3H14 ZC3HAV1 ZDHHC20 ZFP36 ZFR ZKSCAN1 ZMAT2 ZMYM2 ZMYND11 ZNF101 ZNF217 ZNF22 ZNF24 ZNF267 ZNF292 ZNF638 ZNF644 ZNF652 ZNF770 ZNF800 ZNF91 ZRANB2
